Paper: PMC13520626
Source: Rummagene, which extracts columns of genes from supplementary tables. Genes are given as human symbols even where the study used another organism, and not in the table's order.

Column: mmc6.xlsx-Notable_Antisense_Pairs-m6A_Sense_Gene
Genes (123): THOC7, FBXL5, DBNL, MORC4, WDR41, MFSD11, DDTL, RABL6, IDI1, MKLN1, PAIP2, NUP153, CD44, RPRD1B, MMP1, ORC4, SAMHD1, HSPA12A, TUBA1C, SHTN1, MTERF4, ATP23, LIPA, MED11, KRT10, TTC14, SGCE, FCMR, NF1, BLCAP, ITGB1, CPEB2, AMMECR1, WASHC4, RGMB, IL6, FBXO9, FDPS, TRIM25, STAG2, CLTA, GM2A, ATP2B1, FADS2, ATXN7L3, SARM1, NSA2, AKAP9, PIGX, RUSC1, FIBP, CCT3, TMEM223, MMRN2, DENND5B, UBTF, HADH, SGMS2, TLCD1, ICAM2, CIZ1, PCGF1, HDGFL3, MAP3K9, GATA6, LYPLAL1, RNF32, STEAP1B, WDR33, BRI3BP, IFT43, GALNT10, CARMIL1, PELI3, GSN, PES1, MPRIP, PRSS12, ZEB1, ADGRV1, VPS9D1, RALGPS1, IDI2, KRT86, ZNF575, MIPEP, LRP8, YRDC, TNFAIP3, PRKCSH, SMG7, TBC1D22B, CHLSN, ZNF394, HOOK2, GALNT6, CSTF3, SLCO4A1, KRT7, DOCK2, MACROD1, HECW2, SPATA6L, ATG5, PRCP, PDZD8, SYNE2, APAF1, POLR2J3, NRSN2, HEBP1, JARID2, NIPAL1, LBX2, YIF1B, ATP6V0E2, TFAP2A, PLEKHH1, CEBPB, LIG3, NAV2, NR2F1, IER3

Column: mmc6.xlsx-Notable_Antisense_Pairs-Antisense_Partner
Genes (74): DGKE, ANGPTL2, NCF2, IL24, IFIT2, KRT81, PLD6, IFIT3, ENO4, ANKS1B, TSACC, C19orf33, CEP19, C3orf49, FLRT1, PAX8, CXCL16, CILK1, PRR29, ESR2, NNAT, PGAM2, ETHE1, CTSW, MBD5, ALDH1L2, TM6SF1, VTN, EVI2B, SPDYE2, TCN2, ADIRF, ACOXL, SLC4A8, ZNF789, CNGA1, PEG10, ODAD3, IFIT1, SFT2D3, PDE8B, TLDC2, TMEM217, RTL9, CYP51A1, ZBED11, CCT6B, TGM2, INSYN2B, SNED1, CCDC69, CCDC39, TENM1, SLC23A1, TUBA1A, CLDN2, TMEM229B, PRDM1, SRSF2, BBLN, FAM169A, C1orf122, TMEM179B, DDIAS, GNE, GPER1, PLPP6, SLC18A2, FADS1, DDT, TGFB3, NEK8, JUNB, ADORA2A

Column: mmc7.xlsx-a_CDS_first-25pct-a_m6A_gained_in_the_FIRST_25_of_the_CDS_after_NO
Genes (7): SLC16A2, BACH2, ZNF570, LTBP3, DNMT3A, TACSTD2, TENT5A

Column: mmc7.xlsx-b_CDS_last-25pct-b_m6A_retained_redistributed_toward_the_LAST_25_of_the_CDS
Genes (7): AIM2, FANCA, VEGFA, DAPK1, COL1A1, PTK7, NCOA3

Column: mmc7.xlsx-c_5UTR-CDS_gain_expr_up-c_5_UTR_or_CDS_m6A_gain_co-occurring_with_INCREASED_transcript_abundance
Genes (9): CXCL2, RARG, ICAM1, SMAD4, UPP1, FBXO32, VEGFA, TNFAIP3, NFKBIA

Column: mmc7.xlsx-d_Oncogene-TSG-d_Oncogenes_tumor_suppressors_with_regional_m6A_change_altered_expression
Genes (11): BIRC3, NCOA3, DNMT3A, CDKN1A, BRCA1, TNFAIP3, VEGFA, IDH1, KRAS, STK11, SMAD4
